Gene lists read by software from the paper's tables and supplementary files (Rummagene). Names were converted to human gene symbols, whatever the organism studied; row order is not kept.

Genes (27): FLT3, RUNX1, ASXL1, MPL, PHF6, U2AF1, WT1, TET2, ZRSR2, CEBPA, CBL, KIT, BCORL1, NRAS, STAG2, NPM1, BCOR, KMT2A, KRAS, SETBP1, GATA2, SRSF2, IDH2, NF1, SF3B1, ETV6, DNMT3A
Column: BLOOD_BLD-2022-017046-mmc3.xlsx-Sheet1-Unnamed_1
Caption: Supplemental Table 3

Genes (221): SLC37A2, BCL2L10, RIPOR2, CD300C, PTPRS, FHL1, GPR25, SLC7A7, CD86, CD82, PELI2, SMAD7, UST, ADGRE1, GAS7, LRRC25, RNF212, ACSF2, SLC12A8, ANXA6, ARL6IP5, PIM1, UBXN10, PDK4, SELPLG, WNT10A, PLPPR1, RFPL2, EHD3, DUSP6, OLFML2A, DPYSL2, ARHGAP31, SOX5, ADCY2, LFNG, HAVCR1, HCK, CLEC10A, CD109, CTSL, PI15, ADGRE5, CYBB, ADCY6, RGS14, TBC1D9, SORT1, CD101, RIN2, RGS1, SLC11A1, PGD, HPSE, PKP2, JCHAIN, MROH7, TLR8, ITGAM, CDKN2A, ARID5B, S100A4, PLK2, LILRB2, LGALS3, PACRG, HSPB7, S100A12, MAGEA1, VSIR, NID1, MERTK, PSAP, AP1S2, BMP4, SAMD9L, DLG2, ANXA8, CRIP1, SCIMP, MEFV, FGR, SERPINA1, PTK2, DCHS1, TTC24, CCR5, CFAP20DC, RARG, CSPG4, THEMIS2, TCF7L2, ZNF503, PDLIM1, TXK, MSLN, LBX1, DPP10, CTSH, TNFAIP2, BEGAIN, S100A11, ITGAX, ANPEP, FGD4, MME, LGALS1, BTBD17, EMCN, SH2D3C, LMNA, FRMD5, PTPN20, ZNF559-ZNF177, GLIPR2, OTUD1, PRSS12, MAFB, ZNF30, RARA, MX1, BAIAP2, LPXN, FCN1, ADGRD1, EFEMP1, CYSLTR2, TSPOAP1, NCALD, SLC24A4, HK3, COL6A1, CAMKV, GAA, NEU4, TGFBI, PECAM1, C3AR1, S100A9, SCG2, BCL3, TYROBP, SNAP91, CALHM2, HMOX1, PPARG, ABHD2, MTSS1, NQO1, FCRL3, CEBPD, TPPP3, ITGB7, ELK3, ACOT6, EMP3, TRIM2, EPHB3, CAPN2, RHOC, PTPRJ, CD9, PLA2G15, S100A6, PLP2, SH3TC1, IRAG1, DUSP2, DYSF, NIBAN2, S100A8, CTSS, TSPAN2, PTPRC, HID1, CLEC7A, IL10RA, AFDN, IFITM3, TRPV2, GPR142, ARRB2, CSGALNACT1, DAB2, GBP2, FAT1, JUP, HIF1A, S100A10, AQP1, ADGRG5, RIN3, EMP1, CD14, SMIM3, CDC42EP4, CRIP2, FUT1, TAGLN2, BIN2, RAP1GAP2, RAB27B, SERPINI1, KIFC3, ANXA2, ARC, STX11, BMF, AKAP6, INPP4B, MX2, MYO1G, GPC4, TLX1, VCAN, ATP2B2, ANTXR2, DAPK1, TTYH1, ID2, RGCC
Column: BLOOD_BLD-2022-017046-mmc5.xlsx-Relapse_1_VS_Primary_HALLMARK-Unnamed_1
Caption: Supplemental Table 5

Genes (220): DAB2, SLC12A8, RARA, SH2D3C, CTSS, ADGRD1, BCL2L10, CTSH, SLC7A7, ZNF559-ZNF177, TTYH1, SLC24A4, C3AR1, AFDN, SERPINA1, HIF1A, S100A6, CLEC10A, GBP2, ANXA8, CLEC7A, MME, S100A11, INPP4B, ACOT6, PKP2, EMCN, IRAG1, JCHAIN, THEMIS2, BCL3, RAP1GAP2, NQO1, WNT10A, EMP3, ARC, HID1, MAFB, FHL1, FRMD5, CDKN2A, BAIAP2, RHOC, HPSE, MSLN, DUSP2, RARG, ANXA6, GAA, PRSS12, FCN1, AKAP6, ABHD2, TBC1D9, ARHGAP31, RGS14, ADGRG5, TRIM2, VCAN, DCHS1, TNFAIP2, CEBPD, CRIP2, TGFBI, DLG2, DPP10, ANPEP, CD9, LGALS1, PDLIM1, SLC37A2, CD82, MAGEA1, NID1, SH3TC1, S100A12, OLFML2A, GLIPR2, NCALD, MTSS1, OTUD1, JUP, ITGAM, DAPK1, PELI2, ARL6IP5, ARID5B, CYBB, SAMD9L, DUSP6, SELPLG, SMAD7, ZNF503, PGD, ACSF2, ADGRE5, RAB27B, ADGRE1, ADCY6, S100A9, PDK4, SERPINI1, RNF212, CSPG4, PTPRJ, SCIMP, ARRB2, BTBD17, HK3, TAGLN2, STX11, CAPN2, CYSLTR2, RIN2, SOX5, HSPB7, CAMKV, ADCY2, FGR, UST, UBXN10, ELK3, TRPV2, TTC24, CFAP20DC, CALHM2, EMP1, IL10RA, GPC4, HMOX1, FCRL3, PACRG, PI15, LPXN, PTPRC, LFNG, EFEMP1, ZNF30, ANXA2, RIPOR2, CTSL, ITGAX, LILRB2, TLX1, CSGALNACT1, GAS7, MX2, CD109, DYSF, PLP2, MYO1G, TXK, PTPN20, MX1, S100A10, SNAP91, S100A8, TYROBP, COL6A1, CD101, GPR25, S100A4, MEFV, CRIP1, TPPP3, BIN2, LBX1, AQP1, EPHB3, VSIR, PLK2, ID2, MERTK, CD300C, SMIM3, PIM1, CD86, RGS1, MROH7, PTK2, RGCC, IFITM3, PLPPR1, LRRC25, KIFC3, NEU4, RFPL2, EHD3, BMP4, PLA2G15, SCG2, PPARG, PTPRS, ANTXR2, SORT1, PECAM1, FGD4, TSPAN2, TSPOAP1, TCF7L2, PSAP, DPYSL2, HAVCR1, BMF, AP1S2, ATP2B2, TLR8, NIBAN2, LGALS3, CD14, CDC42EP4, CCR5, RIN3, LMNA, ITGB7, BEGAIN, GPR142, FAT1, SLC11A1, HCK
Column: BLOOD_BLD-2022-017046-mmc5.xlsx-Relapse_1_VS_Primary_KEGG-Unnamed_1
Caption: Supplemental Table 5

Genes (344): TBC1D2, TOM1, BHLHE40, CYBB, DMRT3, PKP2, RRM2, MX2, TMEM71, NCF1, SLC37A2, SCIMP, THEMIS2, MYL4, S100A6, HGD, ATF3, FAM110B, SELENBP1, MAP3K8, MYBBP1A, ANXA8, TGFBI, ST3GAL5, TNFAIP2, CTSL, DDX60L, CLEC4C, H1-5, CXCL1, ADGRD1, ZBTB16, PLAUR, GAA, PDE4D, CD300C, PHACTR1, LST1, MYO1G, TMPRSS4, NBEAL2, B3GNT7, TTYH1, TTC21A, GALNTL6, GBP4, FFAR1, FGD2, EMP1, SH2D3C, SH3TC1, PLIN2, GZF1, MEFV, CXCL8, TNFRSF1B, CLEC7A, TROAP, CCL24, MS4A3, PPP1R17, HBM, PDE4B, FAM153A, FBP1, NADK, SDC1, ADA2, ABCC3, CPNE7, HK3, LOC102723407, OAS1, PAGE5, RBMS3, TOP2A, TAL1, TMBIM1, CD300LB, EMCN, MEX3A, SMIM3, ARHGEF17, ADAMTS1, MEGF9, FCER1G, RFPL2, GPC4, MCM4, MAGEA1, HPX, CD1D, COL27A1, CDH1, RND3, TLR8, ITGAX, FGR, MAFB, RHAG, PFKFB3, PARD3, ASAH1, WNT10A, NRXN1, CH25H, PFKFB4, SH3BP2, NINJ1, PECAM1, TUB, RHBDF2, IL10, FGD4, RHOC, KLF15, PELI2, H3C3, FFAR3, IRAG1, CHST15, ZNF703, SOCS3, SLC12A6, VSIR, CCDC71L, VAT1, FRMD3, BATF2, CTSB, ARHGAP27, CCIN, GRN, CD86, RIPK2, MSRB3, NFKBIA, TCF4, TCF7L2, IL1B, S100A9, BCL7A, ZNF573, LIPN, TTK, HBEGF, SIGLEC10, RGMA, FCAR, SLC39A14, CSF1R, C2, SLC4A1, ZNF215, APOL1, DCHS1, RAP1GAP2, FCGRT, WWC1, GLIPR2, HBA1, ARC, BMP4, SECTM1, CLIP4, ANXA6, HCK, WARS1, ID2, NEU4, DCN, HOMER3, VSTM1, NAMPT, FANCD2, DHRS3, LPL, PDE6H, H3C8, PTGER2, LFNG, NFAM1, TPPP3, ARL4A, TYROBP, HMOX1, LILRB2, CTSS, POU2AF1, SLC11A1, ALDH7A1, AUTS2, BIN2, GARNL3, H2BC26, HIF1A, THBD, OTUD1, CA1, LGALS3BP, AFF3, PRAME, RNF212, ANPEP, TREM1, GAS7, FAM110C, DAPK1, PPARG, VSIG4, BAIAP2, MAP1LC3B, PGD, STK10, SGK1, UPP1, SLC28A3, TNFAIP3, S100A4, ITPRIP, H3C2, LGALS3, NINL, PICALM, SERPINB1, PTPRE, AHSP, GPM6B, ZMYND15, H2AC25, DYSF, GATA1, GNG2, RIN3, ADAP2, ZNF467, IL10RA, NFIL3, ANTXR2, C3AR1, ITGB7, KIFC3, FCN1, SNCA, MCF2L, AKAP13, PTPN12, FAM86B1, FXYD6, PDK4, RGS14, CPD, BCL3, MPP1, RBM47, ARRB2, MGLL, CDC45, PFKM, SERPINA1, ART3, FUT1, PI15, SFXN2, DMXL2, NRXN2, APBB2, PDE2A, FOXP2, MYC, SOX5, RIPOR2, SLC38A5, MSR1, IGLL5, S100A12, CORO2A, CRYBG2, PDLIM5, STX11, ITGAM, KIAA0513, CAMKV, SLC2A3, C1QA, ADGRE5, BPI, CDK1, GABARAPL1, RPGRIP1, ACSF2, RAB27B, CR1, SLC7A7, P2RY1, H2BC13, PTGER3, PTPRJ, EMP3, FYB1, JAG1, CD83, SLC6A12, MRC2, TACC2, S100A10, MYD88, DUSP6, CEBPD, STK17B, LRRC25, COBLL1, GPR142, CDKN1A, ALOX5, UHRF1, JAML, CRIP2, SLA, HID1, GSDME, DPP10, TGM2, ONECUT2, KCNN2, RIT1, GADD45B, HIC1, RDM1, THBS1, ACOX2, S100A8, MERTK, ADGRG1, GPR35, TMEM191B, CD14, LYPD2, SLC24A4, ZFP36L1, LRP1B, LRP1, CD300A, NEFH
Column: BLOOD_BLD-2022-017046-mmc5.xlsx-Relapse_2_VS_Primary_HALLMARK-Unnamed_1
Caption: Supplemental Table 5

Genes (343): NAMPT, LOC102723407, BCL3, RAB27B, POU2AF1, TBC1D2, LFNG, PPARG, GPC4, FGR, PPP1R17, LGALS3, SH3TC1, TPPP3, SLC37A2, H2AC25, ADGRE5, SLC38A5, CR1, CD14, LILRB2, FFAR3, SERPINB1, JAG1, ATF3, MS4A3, H1-5, EMP1, ANPEP, ITPRIP, ZNF573, ONECUT2, TLR8, APOL1, LGALS3BP, CCL24, FAM110B, MSR1, CDH1, CTSB, CLEC4C, SFXN2, PDLIM5, HOMER3, THBD, BAIAP2, CD1D, TGFBI, UPP1, HIC1, WWC1, GADD45B, NCF1, CA1, FANCD2, RHBDF2, IL10, MCF2L, DCN, MAP1LC3B, RBMS3, SH3BP2, SERPINA1, MYBBP1A, BPI, AKAP13, MCM4, SMIM3, CTSS, H3C8, MRC2, AFF3, GATA1, CD83, ITGB7, BHLHE40, LIPN, ACOX2, TROAP, S100A10, S100A8, GPM6B, MERTK, C2, ADGRD1, CPD, ZMYND15, SLC12A6, S100A12, RIPK2, MX2, HBA1, MSRB3, CDC45, HPX, SLC2A3, GSDME, NINL, LPL, PTPRE, FXYD6, SIGLEC10, MYO1G, SELENBP1, SLC39A14, TCF4, NEU4, CD300C, FCAR, ITGAX, CDKN1A, ANXA8, HK3, PFKFB3, UHRF1, ADAP2, NRXN2, ALOX5, NADK, KLF15, RGMA, IRAG1, LRRC25, RHAG, FAM86B1, HIF1A, LYPD2, SNCA, DMXL2, PTPRJ, PDK4, C3AR1, RAP1GAP2, TMPRSS4, PARD3, SOX5, MEFV, TTC21A, ARL4A, RND3, PDE4D, FOXP2, PLAUR, SLA, ANTXR2, GBP4, SLC4A1, BATF2, MGLL, GLIPR2, DYSF, CH25H, ACSF2, MAFB, FFAR1, FBP1, DPP10, COL27A1, HBEGF, ARHGEF17, HID1, ZFP36L1, APBB2, KIAA0513, H2BC13, ALDH7A1, HMOX1, RDM1, GABARAPL1, TGM2, CPNE7, CDK1, CTSL, PDE6H, SLC11A1, PDE2A, HBM, SGK1, AHSP, CRIP2, DDX60L, IL10RA, TTK, CAMKV, DHRS3, MYL4, RPGRIP1, DMRT3, FCGRT, GAS7, PFKFB4, CD300A, TREM1, PTPN12, HGD, VAT1, GARNL3, NFAM1, HCK, DAPK1, PICALM, RHOC, ZNF703, BMP4, CXCL1, TMEM71, PELI2, IGLL5, TOP2A, ASAH1, CSF1R, FGD2, S100A4, NFIL3, ZBTB16, IL1B, GRN, GPR35, ZNF467, ANXA6, GPR142, MAGEA1, TCF7L2, ST3GAL5, GAA, SCIMP, DUSP6, MPP1, ITGAM, ZNF215, CHST15, FCER1G, AUTS2, THEMIS2, MEX3A, RRM2, SOCS3, LRP1B, RIT1, PTGER3, ADA2, RIPOR2, PECAM1, FRMD3, TACC2, SDC1, H3C3, RGS14, DCHS1, TAL1, EMCN, GZF1, CLEC7A, STK10, TNFRSF1B, CD300LB, OAS1, ARC, SECTM1, NFKBIA, TNFAIP3, ADGRG1, VSTM1, SLC28A3, MEGF9, PRAME, KCNN2, NEFH, VSIR, SLC7A7, PHACTR1, SLC6A12, CRYBG2, CXCL8, BCL7A, CCDC71L, TYROBP, PFKM, CD86, FYB1, B3GNT7, PI15, TOM1, ADAMTS1, GALNTL6, VSIG4, CYBB, C1QA, SH2D3C, P2RY1, NINJ1, STX11, SLC24A4, FGD4, CLIP4, H2BC26, PAGE5, TUB, KIFC3, STK17B, RBM47, WNT10A, CEBPD, JAML, NBEAL2, COBLL1, FAM110C, PLIN2, EMP3, GNG2, RIN3, ABCC3, H3C2, BIN2, MYC, ARRB2, S100A6, S100A9, CCIN, TMBIM1, FCN1, PDE4B, LRP1, PKP2, WARS1, TNFAIP2, NRXN1, ARHGAP27, OTUD1, CORO2A, PGD, LST1, RFPL2, ID2, PTGER2, THBS1, RNF212, TTYH1, MAP3K8, FAM153A, MYD88, ART3, TMEM191B
Column: BLOOD_BLD-2022-017046-mmc5.xlsx-Relapse_2_VS_Primary_KEGG-Unnamed_1
Caption: Supplemental Table 5

Genes (779): CD300E, PTEN, PDCD6, RETN, P2RY13, CXCR4, EEF1A1, SHTN1, RAB20, UQCRH, HBEGF, PABPC4, ARF1, COPS9, YWHAG, TIMM8B, CD9, COA3, ACTR3, FKBP5, FNTA, TSLIG1, COX14, ARRDC3, UBA1, DNAJB1, HSP90AA1, YWHAH, TLE4, RPS28, TIMP1, PRR7, CHCHD7, COX6C, PAG1, CPM, NLRP3, FGL2, GSAP, KLHL8, GNAQ, NDUFB5, LGALS3, IL17RA, PLIN3, SLC38A10, HNRNPA1, HLA-DQB1, CALR, ACAP2, PTGER4, SQSTM1, HLA-DRB1, IL18, GNAS, RBM3, TMEM33, PRDX5, RGCC, C12orf57, CD4, HLA-F, DENND10, STX7, MRPS34, RPL23A, SF1, CHST7, NOTCH2, BLVRA, MRPL27, C1QB, PLAC8, NDUFA3, NABP1, CD99, LIMS1, IFI30, BPTF, CRYBG1, MSRB2, IL1B, PKP2, NDUFA1, MEF2C, EZR, ROMO1, HES4, SERPINB9, RIOK3, CTSB, MCOLN1, DDIT4, CNIH4, BID, CTSD, RPS16, PHLDA2, ARL2, SNX17, MAP2K3, MICOS13, SLC25A6, CLIC1, PCMTD1, ZNF706, HSPB1, PHACTR1, ZBTB43, SLC24A4, YWHAE, ANTKMT, IGFBP7, DCAF7, ATP5F1E, NFIL3, KCNE3, ETF1, MFSD1, SNRPB, SLC6A6, HACD4, HSP90B1, GGA3, UBL5, NDUFAF8, HLA-DQA2, CD14, THBD, CD163, KLF6, MAP3K8, NDUFV3, GCA, GLRX, HLA-DRB5, NDUFB9, PPM1F, LITAF, MCTP1, GDI2, ATM, RASGEF1B, VAMP5, HSPH1, ZNHIT1, HSPA8, EDEM3, RBBP4, CLEC2B, PRDX1, LRRC25, RPL5, RHOC, KCNJ2, DDX5, MARCKSL1, THBS1, TRIM11, RELT, MT-ATP6, NFKBID, FEM1B, SERPINA1, ATP6V1B2, GIMAP4, NDUFC2, EIF4G2, BTK, DCXR, EIF1, EIF5B, TAF11, WSB1, UQCC5, ANXA1, CH25H, RAB10, PILRA, SLC3A2, UBE2W, BACH1, GIMAP6, LSM6, H2AC19, HLA-B, AREG, RIT1, FBP1, G0S2, IPO7, NXT1, HNMT, DUSP2, C11orf58, HMGB2, TNFRSF1A, STAT6, EVI2A, COTL1, CDC42EP3, RHOB, RIPK2, GPR34, SNN, HLA-DQA1, RPS2, DUSP23, PRKDC, SGMS2, MARCKS, CTSS, SAT1, GPBAR1, GALK1, CLTC, VAMP8, AZI2, PIM1, PDK4, NOP53, H2AZ1, NMT1, DOCK5, TPT1, GZF1, CEP350, CISD2, HBB, HSPA1A, PDCD4, DYNC1H1, PLIN2, NPTN, SKAP2, FLT3, ICAM2, MYADM, VIM, IRS2, EHD1, PYCARD, ATF3, RPS14, HNRNPAB, ANXA2, CD300A, TAOK1, SPIDR, FTH1, PDCD6IP, NR4A2, SOCS3, COX5B, GRN, SLA, DUSP6, FCN1, CTSL, PRDX6, SNX6, RPS11, RUNX3, VCL, ZDHHC20, LRPPRC, SPNS1, CDKN1A, EIF3I, FFAR2, HLA-DPA1, SOD2, PNN, ATP5MK, SRSF6, CEBPD, FMC1, CXCL2, TNFSF10, MTIF3, PLP2, TAGAP, TUBB4B, PDCD10, MEGF9, DTWD1, CARD19, BCL7B, ADM, ATP6V0E1, BTF3L4, TNNI2, B2M, MTLN, MT1X, JUN, INSR, CXCL16, ACTR2, RNPC3, ARLN, MICOS10, PPP2R3C, KLF4, DIP2A, NINJ1, HMOX1, SCAF11, PPA1, PIGBOS1, RPL3, ACP5, NEDD8, PRR13, BLOC1S1, DRAP1, SPG21, DUT, DYNC1I2, RNF13, LGALS2, COX6B1, ATP5IF1, ARPC4, COX17, CD83, RAB5C, BLVRB, TMEM176A, CCL2, CXXC5, ATP5ME, S100A9, HLA-DRA, SELENOH, MRPL15, G3BP1, DSTN, SAP18, CPNE8, TLR4, SCIMP, EIF3F, PFKFB3, TLR2, PTBP3, SPTSSA, PRMT9, ABRACL, RPL39, RPL11, MAPKAPK3, NDUFS8, SFT2D1, MRPL20, SDCBP, ZFP36, RRAD, IRF7, SHOC2, IER2, NRIP1, HSD17B4, HIPK3, SETX, JUNB, GIMAP1, TMEM60, CLEC12A, GPR183, SELPLG, MGST2, LILRB4, SLC8A1, PLK3, ID1, MS4A6A, TXNIP, PRDX3, CIMAP1B, CD68, FXYD5, RPL15, WASHC4, HLA-C, MERTK, GPAT4, CPVL, MPLKIP, LAPTM5, RPP25L, CFP, DPYSL2, TACC1, HSPE1, PYURF, RPSA, CHIC2, UBC, PNRC1, SLIRP, BHLHE40, EIF3J, NPC2, MAST3, TREM1, HBA2, POLR2L, RBX1, NDUFB2, RNASE2, RPS17, NAPRT, IFITM3, MT-CO2, TSC22D1, TBCA, TRIB1, GRINA, CRIP1, NKG7, NDUFA13, CPSF2, PTCH2, CCL3, SEM1, PFDN1, SPOP, SERINC3, IFI6, SEC61G, SLC16A3, HIPK2, IRX3, RB1, TMBIM4, MID1IP1, LAMTOR2, CD63, CCL3L1, MT-ND3, ZBTB7A, C6orf62, MDM2, HILPDA, ATP2B1, SRGAP2, COXFA4L3, SMAP2, CD302, ATOX1, PLAUR, ARHGAP30, GABBR1, PLCG2, RPS27L, LMNA, RPL4, VPS13C, XPO1, OAT, INSIG1, SERBP1, ADISSP, EIF1AX, PCIF1, RASSF3, HLA-A, FMNL2, RPS19BP1, NDUFAB1, RAB1B, SYNJ2, MIS18BP1, H4C3, ZFP36L2, FGD3, ZBTB16, NUDT16, RIPOR2, TIA1, METAP2, RPS26, NUP214, PCM1, CD74, SAMD9L, GLO1, H1-0, CD44, ADD3, GPR65, CTSH, UQCR10, EMP1, ARPC3, PPP4R3B, RPL36, ITM2B, NARS1, WDR26, KLF2, IRF2BP2, GNB2, MRPS16, VSIG4, C1QC, SAMHD1, NFE2L2, CHCHD10, KLF9, MRPL51, DDX60L, PHF20L1, GIMAP8, AP1S2, CAPG, GPX4, CDC42SE1, HSPA6, PHC2, RFLNB, TNF, NDUFB7, H1-2, LYL1, OXLD1, PPP1R27, IL1R2, HMGN3, LSP1, CALM2, IFI16, C2CD5, SDHD, ATP6V0D1, GADD45GIP1, COLGALT1, C3AR1, TCN2, CIAO2A, RBPJ, NDUFS2, FBXL5, HLA-DMB, TIMM13, PTK2B, PLSCR1, VDAC3, CYCS, CTNNB1, RBM6, PSAP, DPM3, CYBC1, SPTLC2, HSPA5, FOSL2, MRPS12, TMEM107, PLPBP, MNDA, TMEM176B, CARD8, NAA38, COX7A2, H1-10, TLE3, ADSS2, NFKBIA, GADD45B, ERH, EGR2, COX20, MRPL12, UQCRQ, NICOL1, IL10RA, FEM1C, HCLS1, AHNAK, TMEM160, KCTD12, DDX17, ITGAM, TMEM258, BCL2A1, MT-ND4L, UBAC2, FAM117B, DOK2, ADAMTS2, HSPA1B, FAM120A, SGK1, GNS, CBX3, ATP5PD, STMP1, SSR2, SNRPE, C1orf56, NDUFA11, HIF1A, SMCO4, ORMDL1, IFITM2, ACSL1, IMP3, ITGB2, DPYD, FGD2, C1orf162, SLC38A2, MRPL34, EIF2S2, PLBD1, TMT1A, ATP5MC1, EHBP1L1, ATP6V0B, MT-CO3, HLA-E, DICER1, CD48, HOXB7, GTF2H5, HLA-DPB1, HSH2D, KLF3, MRPL41, CD52, LYPLA1, NOP10, ICAM3, NDUFS6, TUBA1A, CELF2, PABPC1, PPIF, MPEG1, IFI27, PGD, HMGA1, PRKAR1A, UPP1, ABI3, TXN2, FYB1, UBE2V2, RPL10A, LSM2, ENY2, SHARPIN, PPP1R15A, PLEC, LY6E, ATP5MF, PPP2R5A, SLC2A3, FAM111A, ANAPC16, RGS10, FLI1, GGA1, YPEL3, GOLGA7, DYNLL1, MRPS5, ZFAND2A, ADAM17, PTPN12, CDKN1C, CCND3, H2AC25, SLC25A3, LYPD2, UQCR11, HLA-DMA, TFEC, ATP6V1C1, PAK2, ATP5MJ, PIM3, HBA1, SOX4, UBB, ATP5F1D, PHLDA1, IRAK3, CLTA, LARS1, GABARAPL2, ARL4A, MIDN, CITED2, TSNAX, ADGRE5, CAPZA1, ADA2, PTPN18, TLR8, IER5L, IRF2, SAP30, RBIS, DDIT3, ISG15, RGS18, SEMA6B, CXCL3, EIF4A1, KRT10, NACA, CNBP, SRP9, IFNGR1, LTBR, RPL27A, MTHFD2, MRPL52, NDUFS7, PTP4A2, HK3, ETFB, HSPD1, GABARAP, TAMALIN, BCL3, RNF149, ITGAX, PNKD, PLEK, EGR1, TKT, RESF1, STK17B, BTG2, POGLUT1, NDUFB1, DYNLRB1, TMIGD3, RPL37A, C1QA, NDUFC1, ARL4C, FES, SREK1IP1, AP2S1, METRNL, PPP2CB, WASHC2A, KMT2E, MIF, IFRD1, RPS21, HSP90AB1, APOBEC3A, MEAF6, ADRB2, CEBPB, LIPA, SLC36A4, TASOR, SAT2, SNRPG, CYP27A1, TNFAIP8, TUT7, EFHD2, RPL14, DNAJA1, SMAD2, CD37, PCBP2, CXCL8, MEF2A, SMIM3, FMNL1
Column: BLOOD_BLD-2022-017046-mmc2.xlsx-DEG_gene_list-Supplemental_Table_2-1_The_list_of_differentially_expressed_genes_DEGs_between_BMMC_vs_Leukemia_Cutis_in_P-S1022
Caption: Supplemental Table 2

Paper: PMC10651790
